Paper: PMC4095608
Source: Rummagene, which extracts columns of genes from supplementary tables. Genes are given as human symbols even where the study used another organism, and not in the table's order.

Column: bcr3668-S5.docx-0-
Caption: high proportion of unique targets (Figure 3A and Additional file 4). ChIP-QPCR validation at 2**5**  Additional file 5ChIP-QPCR validation of Smad3 target genes with different occupancy patterns between the four cell lines. (A) A total of 25 Smad3 target genes identified by TAS analysis of ChIP-chip data using an FDR of 0.15 were validated by ChIP-QPCR across all four cell lines and the pattern of gene occupancy was compared between the two methods. The table gives the summary of the results. ChIP-QPCR peaks were scored positive if TGF-β-induced occupancy was significant (P <0.05), and ≥2-fold over untreated. A total of 65/67 of the Smad3 binding regions identified by TAS from ChIP-chip in one or more of the cell lines were validated by QPCR. However, QPCR was more sensitive and identified an additional 11/33 instances of Smad3 binding in genomic regions that were called negative in one or more of the cell lines by TAS (see for example Smad3 occupancy of LAMB3 promoter in M1 and M2). Thus the experimentally determined FDR was 14%, with the majority (85%) of the false calls by ChIP-chip being false negatives. IL31RA is included as an example of a gene that did not show Smad3 occupancy in the ChIP-chip analysis. (B) Representative ChIP-QPCR validation results are given for genes that show different patterns of Smad3 promoter occupancy between the four cell lines by ChIP-chip. Results are mean +/−SEM for three replicates. *Smad3 occupancy was induced ≥2-fold by TGF-β and was statistically significant (P <0.05; unpaired t test). IL31RA was selected as a gene that did not show Smad3 binding by ChIP-chip. αS3, anti-Smad3 antibody; CON, control IgG  Click here for file
Genes (26): ABLIM3, ADRA1B, ANXA2, CLSTN1, EEF1E1, F3, FAP, GAB1, IFNK, IL24, IL31RA, ITGA2, ITGA4, JUNB, KANK4, KLF7, LAMB3, MRAP2, PADI4, PAWR, PRR16, PTPN11, S100A2, SERPINE1, SLC7A8, TLN2

Column: bcr3668-S9.xlsx-9A_M3_only-Unnamed_1
Caption: 26 genes of the TSTSS were represented in the GOBO clinical datasets (Additional file **9**)  Additional file 9Smad3 target genes uniquely regulated by TGF-β in M3 cells, and Smad3 target genes commonly regulated by TGF-β in both M3 and M4 cells. From the gene expression microarray data, 38 TGF-β/Smad3 target genes were found to be uniquely regulated by TGF-β in M3 and not in M4 cells in vitro (Tab A). A total of 65 TGF-β/Smad3 target genes were found to be regulated by TGF-β in both M3 and M4 cells in vitro (Tab B). The tables summarize the direction of regulation of these genes by TGF-β in in vitro and in vivo. The direction of regulation in vivo was determined by comparison of gene expression array data from M3 tumors with or without overexpression of a dnTβRII. The table also indicates which of the genes that survived the in vivo filter were represented in the GOBO clinical breast cancer array datasets. The 26 genes that were uniquely upregulated by TGF-β in M3 cells in vitro and in vivo were validated by RT-QPCR of the tumors (Figure 5). Key: 1 = upregulated by TGF-β; 0 = not regulated by TGF-β; −1 = downregulated by TGF-β; NA, not applicable. For clarity, the final weighted TSTSS signature is also given in Tab C. The table is given as an Excel Spreadsheet with three tabs: Tab A, Tab B and Tab C  Click here for file
Genes (38): AMIGO2, ANGPTL4, ANXA2, CCDC32, CCN2, CDH19, CMTR1, COL4A1, COL4A2, COPA, EFNA1, F3, FMNL2, FRMD6, IRF2BP2, ITGA4, KANK4, KLF7, LAMB3, LIMK2, MARK3, NEK10, PALM2AKAP2, POFUT2, PTPN11, PTPN3, RASA2, S100A10, SERPINE1, SERPINE2, SF3B4, SPAG9, TIGAR, TMEM88, TPK1, ZC3H7A, ZNF703, ZYX

Column: bcr3668-S9.xlsx-9B_Both_M3_and_M4-Unnamed_1
Genes (63): ABLIM3, ACP6, ACSL4, ADRA1B, AGPS, ANKRD10, ANXA5, ARHGEF18, BAIAP2L1, BLOC1S2, C5orf46, CLSTN1, CPSF2, CRLS1, CSF1R, CSTF2, CYB5D1, DENND2B, DNAJB2, DOCK2, DPM2, EEIG1, EHF, ENC1, FAP, FXYD3, HNRNPL, HOXA3, HOXA5, HOXA9, HTR1D, ITGA2, ITLN2, IVL, JUNB, LOXL2, LPXN, LTBP1, LTBP2, MRAP2, MTMR11, NCK2, NLK, NUMB, OSBPL2, P4HTM, PAM, PAWR, RAB22A, RBM15, SCARB1, SERPINA12, SLC25A37, SMARCD2, SORBS1, STK17A, TES, TGFBR2, TM4SF19, TMC5, UBE2R2, WDFY2, ZDHHC3

Column: bcr3668-S9.xlsx-9C_Final_TSTSS-Unnamed_1
Genes (26): ANGPTL4, ANXA2, CCDC32, CCN2, CDH19, CMTR1, COPA, EFNA1, FMNL2, FRMD6, IRF2BP2, ITGA4, KLF7, LAMB3, LIMK2, PALM2AKAP2, PTPN11, PTPN3, S100A10, SERPINE1, SERPINE2, SPAG9, TIGAR, TMEM88, TPK1, ZC3H7A

Column: bcr3668-S4.xlsx-Sheet1-Unnamed_5
Caption: just analyzing the treated state as has been done previously [73-75]. This strategy yielded **4**  Additional file 4Location of Smad3 binding regions and their TGF-β-induced occupancy by Smad3 in the four cell lines. Location of the 404 annotated SBRs and their occupancy in M1 to M4 cells was determined from the ChIP-chip analysis. +, occupied; −, unoccupied. Genome coordinates are Hg18  Click here for file
Genes (382): ABCC11, ABCC9, ABLIM3, ACAD8, ACP6, ACSL4, ACTBL2, ADRA1B, AGPS, AKAP3, AKIP1, AKR1C2, ALDH1A3, AMIGO2, AMPD2, AMTN, ANAPC4, ANGPTL4, ANKRD10, ANXA2, ANXA5, ARHGAP10, ARHGEF18, ARL2BP, ART4, ASB15, ASCC2, ATOH7, ATXN1, ATXN3, BAIAP2L1, BCKDHA, BDNF, BICD1, BLOC1S2, BLTP3B, BSDC1, C1QBP, C5orf46, C6, CAPS, CAVIN2, CCDC32, CCN2, CCNI, CCR1, CD164L2, CDC42EP3, CDH19, CDH8, CDYL, CHMP2B, CHRNA9, CLEC9A, CLSTN1, CMSS1, CMTR1, COL15A1, COL16A1, COL4A1, COL4A2, COPA, COPS6, COX7B2, CPA4, CPSF2, CRHR1, CRLS1, CSF1R, CSTF2, CYB5D1, DAO, DBNDD1, DCANP1, DCTN4, DDX17, DEFB1, DENND2B, DMD, DNAH9, DNAJB2, DOCK2, DPM2, DPP10, DPPA3, DRC4, DRC9, DTWD1, DTX2, DUSP23, DYNLT2, EBP, ECH1, ECHDC1, EEF1E1, EEIG1, EFCAB6, EFNA1, EHF, ELOC, ELP2, ENAH, ENC1, ERCC5, ERMARD, EXOC3, EXOSC5, EXOSC7, EYA3, F3, FABP3, FAM131B, FAM227B, FAP, FBXL15, FBXO42, FCN3, FH, FLT1, FMNL2, FNDC7, FRMD6, FTH1, FTSJ3, FXYD3, G0S2, GALNT6, GBX2, GLYCTK, GNAT2, GPATCH3, GPN2, GPR25, GPR3, GSG1, GTF2A1, GYG1, HEXB, HGF, HKDC1, HNRNPL, HOOK2, HOXA10, HOXA11, HOXA3, HOXA4, HOXA5, HOXA6, HOXA7, HOXA9, HOXC11, HOXC12, HRH3, HS2ST1, HTR1D, IFI16, IFNK, IKBKE, IL1R1, IL24, IL36B, IL36RN, IL38, IRF2BP2, ITGA2, ITGA4, ITLN2, IVL, JUNB, KANK3, KANK4, KAT6B, KIAA2013, KIF25, KLF7, KMO, KNTC1, LACTB2, LAMB3, LAMC1, LDHAL6B, LEPROTL1, LGALSL, LIFR, LIMK2, LMLN, LONP2, LOXL2, LPAR4, LPXN, LRRTM1, LTBP1, LTBP2, MAGEB1, MAGEB2, MAGEB3, MAGEB4, MALT1, MANBAL, MAP2K6, MAP3K6, MAP4K5, MAPK8IP1, MARCHF10, MARF1, MARK3, MDH1, MMP7, MOB3B, MPV17L, MRAP2, MS4A7, MT1B, MT1E, MT1F, MT2A, MTCL1, MTMR11, MYADM, NCAPG2, NCK2, NCSTN, NDE1, NDUFA11, NDUFA9, NDUFB1, NEK10, NEK6, NHLH1, NIBAN1, NLK, NNMT, NOX4, NR0B2, NUDC, NUMB, NUP37, OR11L1, OR2AT4, OR2W3, OR4C46, OR51A7, OR51G1, OR51G2, OR6K6, OSBPL2, OSTN, P4HTM, PABPC4, PABPN1, PADI4, PALM2AKAP2, PAM, PAPPA, PARP4, PARPBP, PAWR, PAX3, PEPD, PIP5KL1, PLD1, PLOD1, POFUT2, PORCN, PPP1R15B, PPP2R2B, PRDM14, PRDX3, PRELID3A, PRKCG, PRPF40B, PRR11, PRR16, PRTFDC1, PSD, PTGFRN, PTPN11, PTPN3, RAB22A, RAB30, RASA2, RBM15, RBMS2, ROPN1B, RPL35A, RPL6, RPS3, RPUSD2, RSRC2, S100A10, S100A2, S100A3, S100A4, S100A5, S100A6, SACK1F, SARAF, SAYSD1, SCARB1, SCEL, SEC62, SELENOF, SERPINA12, SERPIND1, SERPINE1, SERPINE2, SF3B4, SFR1, SFXN4, SHD, SIAH1, SKA2, SLAIN1, SLC13A2, SLC1A3, SLC25A30, SLC25A37, SLC39A6, SLC4A1AP, SLC50A1, SLC7A8, SMARCD2, SMG9, SMIM3, SORBS1, SPAG9, SREBF1, SRI, SSPN, ST3GAL5, STK17A, STOM, SULT1A1, SUPT7L, SYNRG, SZRD1, TANK, TBC1D8B, TBC1D9B, TES, TGFBR2, THYN1, TIGAR, TIMP3, TLN2, TLR2, TM4SF19, TM4SF4, TMC5, TMEM52B, TMEM70, TMEM88, TPK1, TRAPPC10, TRIM58, TSBP1, TXNL1, UBE2R2, UTP25, VMAC, VPS37B, VSNL1, WDFY2, WDFY3, WDR7, WEE1, XKR9, XKRX, YY1, ZC3H13, ZC3H7A, ZCCHC8, ZDHHC3, ZFAND6, ZFP91, ZNF3, ZNF462, ZNF608, ZNF703, ZNF782, ZNF83, ZYX
